Paper: PMC7945594
Source: Rummagene, which extracts columns of genes from supplementary tables. Genes are given as human symbols even where the study used another organism, and not in the table's order.

Column: Table_2.xlsx-SPEED_upregulated-Unnamed_1
Caption: pathways in each category as well as results of SPEED analysis are shown in **Supplementary Table 2**  List of top 10 over/underrepresented pathways and gene ontologies as well as SPEED analysis  Click here for additional data file
Genes (89): PI3 SULF2 GJB2 ZC3H12A IFNGR1 GCNT3 CLDN12 RAB31 NOC3L CD244 LACTB ODC1 DNAJA1 GBP1 UBD LDHA CXCL5 LAP3 TMPRSS3 PSMB8 RB1 STEAP1 NFKBIZ CASP4 CSTB GPNMB IRF1 ZFP36 CHST2 CDC37 SCO2 MAP2K1 CD300LF CXCL9 CKLF GK ATF3 RGS18 BAK1 HHIP CFLAR HLA-DQA2 ADORA2B CASP1 SERPING1 PSME2 MLKL SLC2A6 STAT1 GNB4 TGFBI GCH1 MTHFD2 ANXA4 CCL20 NUP62 CDCA7 SLC2A3 BATF ID1 SOD2 ADAMDEC1 FGR GPRC5A ZYX PGM2 WARS1 KYNU KCNE3 ATP6V1B2 NBN JAK2 PARP9 LCN2 PKIA PARP14 SERPINA3 ETS2 PSME1 TNFRSF10B PTGS2 MCL1 HMOX1 PPRC1 FGL2 LRRC25 ENTPD1 RASSF2 SYK

Column: Table_2.xlsx-SPEED_Downregulated-Unnamed_1
Genes (22): SH3BP4 NFIB ALKBH5 BAHD1 KLHDC2 EPHX1 ADI1 PDCD4 MT1X SCARB2 PODXL2 CYB5A NAPA TSPAN12 PTPRK ISOC1 SERINC1 SS18L1 PTTG1IP TMEM59 TOB1 TXNIP

Column: Table_4.xlsx-Tabelle1-Unnamed_4
Caption: pylori status or gastric related pathologies. All variant related information can be found in **Supplementary Table 4**  Helicobacter-associated pathologies risk variants identified by GWAS analysis  Click here for additional data file
Genes (18): TTC33 LRFN2 CDC37 HABP2 DEFB121 MTBP PLCE1 COL14A1 OPCML ASH1L MUC1 PRKAA1 CHD6 CA10 CUX2 ZBTB20 DNAH11 CHEK2

Column: Table_1.xlsx-OriginalSignature-Upregulated-Unnamed_1
Caption: resulted in the identification of 427 DEGs (225 up-regulated and 202 down-regulated genes ( **Supplementary Table 1**)  Summary of 427 DEGs identified by MetaIntegrator pipeline analysis  Click here for additional data file
Genes (225): LYN ATF3 RB1 PLA2G3 UBE2J1 HSD3B7 SND1 LACTB IGSF6 WARS1 C4BPA RECQL ATP6V0D2 ID1 CD1C LYSMD2 PI3 ARL9 MMP12 NCF2 LUC7L SLC28A3 ADORA2B SHMT2 KCNE3 TMPRSS3 AP2S1 HLA-DRA SLC2A6 CXCL5 MR1 HSP90B1 GJB2 PDZK1IP1 GM2A EED ATR LDHA CCT7 FANCD2 FGR CASP1 ENPP6 RAC2 VNN2 NBN HIF1A KCND3 KNTC1 MNDA MLKL SLC4A11 PROK2 CLEC10A CDC42SE2 ZC3H12A ADAMDEC1 GPRC5A RPN2 NPM1 ASRGL1 RCN1 CSTB TNFRSF10B HLA-DMA SERTAD4 ANXA4 COL6A3 MBD4 LRRK1 GCH1 MAP2K1 LAP3 MIA PARP9 CKLF PSME1 STEAP1 HSPA4 PSME2 ITGA5 GCNT3 GBP1 SH3KBP1 CRYZ RASSF2 CCL20 MCL1 BAK1 SLC7A7 TCIM THY1 HLA-DQA2 CHST2 NFKBIZ FCER1G CTSK PKIA COL5A2 SERPINA3 TRAF3 CTSC FCGR2B GALNT2 CASP4 TLR6 ENPP2 CDCA7 UBD TMSB10 TNIP3 SRP72 WASHC4 PROS1 PPRC1 PSMA1 GK ZNG1E SPATS1 HMOX1 CARD9 CD44 RNGTT SCO2 SWAP70 CD300LF MTDH HPS5 GMDS GNA15 STAT1 SLC2A3 TAP2 PLEKHO1 CRELD2 AGT RGL1 ZFP36 TNFRSF1B ATP6V1B2 SLC6A14 CD40LG DNMT1 MTHFD2 PTGS2 GPNMB ETS2 RAB31 TGFBI SOD2 C5AR1 PLA2G7 GNB4 PLEKHG2 DGKA POLD3 CHL1 CDC37 KYNU DNAJA1 GZMB CCL26 HSPA8 RPS19 PSMB8 IRF1 CD244 NINJ2 SULF2 UCN RPS2 MCM5 LPIN1 SYK NUP62 ZYX TCIRG1 ENTPD1 CFLAR HSP90AA1 HLA-DPA1 FAM3D SERPING1 HM13 ITGB2 RAB5IF ODC1 DNM1L MICB BATF SLAMF8 PGM2 MAP3K6 TLR8 CD1B RNF183 CCT6A HSPE1 RGS18 DHRS9 LCN2 PRR5 PDIA4 PPA1 MCAM NOC3L HHIP KPNB1 PARP14 SNX10 IFNGR1 CXCL9 MICAL1 CLDN12 PTGS1 LUM JAK2 LRRC25 FGL2 AGPAT4 CMTM2 TNIK TMC5 TREM1 CEBPE

Column: Table_1.xlsx-OriginalSignature-downregulated-Unnamed_1
Genes (200): AMOT ZNF468 MRPS18A XK SSBP3 BGLAP DNAJB2 GLUD1 ACACB MYOM2 ZNF14 HPCAL1 DNAJA2 GRIPAP1 GOLGA7 CTPS2 LAPTM4A ARAF PIGS TCEAL8 UCK1 SMG5 BLOC1S1 ZNF345 KLHDC2 BRI3 UBE2E3 DNASE1L1 HMGN2 LRRC61 FBXO9 RAB5C PMF1 OR10A5 CTDSP1 TINAGL1 CPNE3 GOLPH3L SPATA7 MARVELD2 PUM2 DPPA5 GLRX5 CGRRF1 TMEM59 CFAP68 MAPKAP1 CBR1 FBXL17 TOR1AIP1 ISOC1 COMT NIPSNAP3B ZNF502 BIVM PLEKHJ1 ZDHHC23 KCTD1 EPHX1 ACAD10 RAB17 TDRD3 SMTN DNAJC19 EBAG9 RNF10 ZNF451 PRDX6 ZNF614 WNK2 STN1 PHKB TOB1 SCARB2 TSPYL1 LRRC27 CHRDL1 IGF2BP2 FAAH GABARAPL2 EIF2AK2 ILRUN ZDHHC24 FBXO3 PDIK1L MAGEA1 ADI1 HDHD2 SMUG1 NRK TPST1 POLR3GL KCTD2 SUMO1 GUCA2B ATG9A EIF4E3 PDCD4 RYK GTPBP6 MKRN1 PTTG1IP CYB5A OPHN1 TXNIP TOMM7 KCTD3 NDFIP1 EPM2A MT1F BRD3 MAML3 VAMP2 MARCHF5 FBXO25 PODXL2 APTX ZNF740 CCDC13 BTBD2 MYNN NT5M ZNF564 MKRN2 TMEM14B KLHDC3 GPBP1L1 MT1X MOCS2 ZNF24 PRRG2 ETV2 NDUFC1 DELE1 PTPRU SS18L1 APBB2 COMMD6 HNMT NAPA BZW2 DPY19L2 FBXW4 C6orf120 NDUFB2 ZNF557 BBOX1 SERINC1 SPIN3 SUPT4H1 APLP2 AGPAT1 SUCLG2 NFIB FPGT PTP4A1 ALKBH5 STRC GNB1 FGF4 BOLA1 AKR7A3 ATP5F1E SAMD13 SLC17A6 ADRB2 CUL5 CLN5 THAP8 SMPDL3B PTPRK TMEM14C SH3BP4 FHL1 BAHD1 SUDS3 DPM3 SLC39A1 BTBD9 NNT MT1E PGAP1 ZNF565 PGRMC2 RAB4A DNAJC5 PTK2 GTF3C1 BTBD6 ADIPOR2 BRD7 LRFN3 STX19 PPP2R5A NIPSNAP3A TSPAN12 TAS2R50 PLPBP ZNF197 KGD4

Column: Table_3.xlsx-Meta-analysis-up-Name
Caption: the different human cohorts between patients and healthy controls (p<0.05 in the REM) ( **Supplementary Table 3**)  Summary of DEGs identified in individual datasets through limma and combined meta-analysis through NetworkAnalyst pipeline  Click here for additional data file
Genes (80): RNF145 TOP6BL PAPLN MALT1 UBE2T TNIK MLKL HPS5 CRELD2 COL4A6 PLAU HPSE GPR176 LPIN1 MCM5 PROK2 SERPINB1 RAD51AP1 B3GNT2 SASS6 ELK3 PROS1 UPK3A GPR65 KPNB1 CD163L1 CENPE WARS1 CXCL1 RUBCNL ZNF207 CASP1 MCUB TMEM158 FANCA ASPM TNFAIP2 RCN1 TLR8 TEAD4 RBM3 OBI1 SERPINA3 CDC42SE2 CCK DQX1 SCD FCER1G PCDHAC1 RNGTT TNFRSF10B PENK GMDS RASSF1 NABP1 HHIP MR1 SCARB1 SLC28A3 MYOF MICB PSMB8 IFNGR1 SRP72 INPP5D CHI3L1 CDC25A NCLN PDE4B DGKA SNX10 FAS POLD3 NOP9 KCNE3 PARP9 PDPN PPA1 LEF1 TNFRSF18

Column: Table_3.xlsx-Meta-analysis-Dn-Name
Genes (177): OR10C1 SLC39A1 SMIM11 WDR26 LAMP1 SLC22A15 TDRD3 SESN1 FLT4 NR2F2 ANKS1A ACSF2 RETREG3 GULP1 DPY19L4 ARHGEF10 UCK1 ZNF540 LRFN3 ZNF577 APLP2 APPBP2 USP47 WBP2 CBR1 B3GALNT1 RHD ZNF57 RNF10 ST13 GUCA1C PKHD1 COLEC12 DCXR ZCRB1 ERLIN2 PEX7 TMEM171 TMEM219 TRAPPC6A YPEL1 PLPP6 DIO1 CTDSPL ITM2B AAR2 RADX DHRS2 RAB5C HDDC3 FOXP4 PCDH9 DPPA5 KCTD1 NEDD4L TSPYL4 ADI1 DPP10 CA9 GIGYF2 LONRF2 DOK6 PABIR1 TPST1 GOLPH3L TSPYL1 PCBP2 FBXL4 ZNF585B MTURN ATP6V0E1 PPIL6 SLC35A4 GPX3 TMPRSS6 GUCA2B SIDT2 DNAJC4 FLYWCH2 ASB11 NINL SPSB3 TMTC4 P4HTM MTERF2 AFTPH L3MBTL1 CYP4F22 ABCA2 FMC1 SS18L1 CDIPT CRACR2B ZBTB24 CALCOCO1 COA5 SLC26A7 TMEM245 SLC49A4 ECHDC3 ZFAND1 CBARP MEAF6 ZHX3 ARB2A RNF141 TMEM161B DNER SYNGR1 POLR1D ADIPOR1 ETFRF1 MAMDC2 CMTM8 RNMT MTFR1 RASL11B ACP1 DNAJC24 TM2D1 ME3 CHIA CYB5A SPX GPRASP2 NAPA ACSS1 IQSEC2 SLC29A1 ZBTB33 GBGT1 NRTN ATMIN NUPR1 PTPRU PAK5 LAPTM4A RDH12 MED11 DPT SLC16A7 ARNT SYNJ2BP KDF1 ASPA RNF130 FGF13 DDIT3 SEZ6L2 FBXO9 SSBP3 ABITRAM STX12 SLC26A9 ZNF395 PIGN XK EIF4A2 KDM5B RCOR3 C9orf50 ORMDL3 TTC17 CABP2 PRDX5 DAZAP2 DET1 ARRB1 EDDM3A NIPSNAP3B PHC2 MICALL1 NIPAL3 PM20D1 SORBS1 TUT1 TMEM190

Column: Table_5.xlsx-Tabelle1-GENCODE_genes
Caption: genes PLCE1, CHD6, SEBOX, HABP2, and MTX1. Detailed functional analysis can be found in **Supplementary Table 5**  Function analysis of identified SNPs  Click here for additional data file
Genes (24): ZBTB20 ABO CHD6 FCGR2A PLCE1 MTBP HABP2 MTX1 DNAH11 UNC5CL PTGER4 COL14A1 ASH1L PRKAA1 LRFN2 SEBOX OPCML CHEK2 TTC33 MUC1 CUX2 DEFB121 CA10 JRK

Column: fimmu-12-624117.nxml--Up-regulated_genes
Caption: Figure 4  and a list of the 55-gene signature can be found in **Table 2**  Fifty-five–gene signature identified through intersection of the two meta-analysis pipelinesXKTPST1GUCA2BTDRD3LAPTM4ADPPA5SSBP3CYB5AUCK1SS18L1ADI1RAB5CRNF10TSPYL1GOLPH3LCBR1LRFN3NAPASLC39A1PTPRUKCTD1NIPSNAP3BAPLP2FBXO9
Genes (31): MLKL GMDS MCM5 LPIN1 RCN1 DGKA CRELD2 SERPINA3 MR1 PPA1 KCNE3 IFNGR1 FCER1G KPNB1 RNGTT SRP72 PROS1 TLR8 POLD3 PARP9 HHIP SLC28A3 SNX10 MICB PSMB8 TNIK HPS5 TNFRSF10B CASP1 PROK2 CDC42SE2

Column: fimmu-12-624117.nxml--Down-regulated_genes
Genes (24): LRFN3 LAPTM4A PTPRU TPST1 XK GOLPH3L UCK1 TSPYL1 RAB5C SSBP3 DPPA5 NAPA TDRD3 SS18L1 KCTD1 ADI1 CYB5A FBXO9 CBR1 GUCA2B RNF10 APLP2 SLC39A1 NIPSNAP3B
